Paper: PMC8484272
Gene lists read by software from the paper's tables and supplementary files (Rummagene). Names were converted to human gene symbols, whatever the organism studied; row order is not kept.

Column: 41467_2021_25967_MOESM4_ESM.xlsx-Fig3-Fig3A_left
Genes (18): IFNG, IL5, IL3, TNF, CCL3, VEGFA, CCL4, IL2, IL6, IL13, CCL5, IL17A, CXCL2, IL4, IL10, CCL11, CCL2, CXCL1
